Source: Rummagene, which extracts columns of genes from supplementary tables. Genes are given as human symbols even where the study used another organism, and not in the table's order.

Genes (11): CCL28 IL6 S100A8 PTPRC CCL5 S100A9 GAPDH TNFAIP6 MPO PECAM1 CCL22
Column: 41419_2019_2149_MOESM1_ESM.docx-0-Gene
Caption: levels were calculated by the 2−ΔΔCt method. The primers are listed in Supplementary Table **1**  Supplementary Table 1

Paper: PMC6901580
